Paper: PMC11230341
Source: Rummagene, which extracts columns of genes from supplementary tables. Genes are given as human symbols even where the study used another organism, and not in the table's order.

Column: nihpp-2024.06.26.24309531v2.nxml-Table_3-Gene
Genes (60): ABCC9, ACE, ADIPOQ, ALPK2, APOE, ARHGEF17, BORCS7, CASP3, CDH13, CNNM2, CORIN, CYGB, CYP17A1, CYP2C19, CYP2C9, EDARADD, EDN1, HTR2A, KCNT1, KDR, KIT, KLKB1, KNG1, LPL, LPP, MC4R, MEIS1, MFN2, MTR, NT5C2, P2RX1, PDE3A, PDE4D, PHACTR1, PHGDH, PLCE1, PRKCA, RBM47, RBP4, RPA1, RYR2, S100A10, SERTAD2, SGCZ, SLC1A4, SLC39A14, SOCS3, SST, TBX2, TENM4, TGFB1, TIMP2, TLR3, TMOD4, TNFRSF1B, UCP2, VEGFC, WBP1L, ZDHHC2, ZZEF1

Column: media-1.pdf-11-Gene
Genes (7): EDARADD, KAZN, MFN2, MTR, PHGDH, RYR2, S100A10

Column: media-1.pdf-17-intergenic
Genes (9): CHRDL2, KCNT1, P2RX1, PSD3, RABEP1, RASSF8, SLC25A28, TENM4, WSCD1
